Paper: PMC13801145
Source: Rummagene, which extracts columns of genes from supplementary tables. Genes are given as human symbols even where the study used another organism, and not in the table's order.

Column: v1.xml-Table_A5-Symbol
Genes (14): MUC19, MAGEE1, DAB2IP, HHIPL2, OR2M5, MYH1, SLC6A18, NPIPB11, MUC5AC, CD1E, PCDHA1, KCNA6, TNR, LRTM3

Column: v1.xml-Table_A6-Symbol
Genes (12): NPAP1, PRDM9, OR2T3, TNXB, MUC19, IGSF1, ZNF729, RET, REG1A, PIK3CG, CDH9, FAM135B
